Source: Rummagene, which extracts columns of genes from supplementary tables. Genes are given as human symbols even where the study used another organism, and not in the table's order.

Genes (5): WT1, SMAD4, APC, AMER1, PTEN
Column: CG-11-297.nxml--Gene
Caption: **2**  Frequency of Germline Genomic Variants for Bona fide and Putative Tumor Suppressor GenesMSH2TGFBR2CDKN2A/BPTENWT1RB1TP53NF1SMAD4NF2WTXFHITPARK2CSMD1PTPRDWWOX

Genes (15): NF1, AMER1, NF2, RB1, WWOX, MSH2, TGFBR2, PTEN, SMAD4, TP53, FHIT, WT1, CSMD1, PTPRD, PRKN
Column: CG-11-297.nxml--Candidate
Caption: **2**  Frequency of Germline Genomic Variants for Bona fide and Putative Tumor Suppressor GenesMSH2TGFBR2CDKN2A/BPTENWT1RB1TP53NF1SMAD4NF2WTXFHITPARK2CSMD1PTPRDWWOX

Paper: PMC2944996
